Gene lists read by software from the paper's tables and supplementary files (Rummagene). Names were converted to human gene symbols, whatever the organism studied; row order is not kept.

Genes (28): ABR, ANKRD11, ARL11, ARX, BTBD17, COPS7B, DHX16, DOK3, EFCAB5, FMNL3, GLDN, GSTA4, ITPR3, KLHL30, KREMEN2, NEXN, NICN1, PACS2, PTPRN2, RASA3, SIX1, SLAMF8, SLC25A34, SSR4, STOX2, TMEM63C, UNC80, ZNF555
Column: 12940_2021_Article_717.nxml--Gene
Caption: not reveal any significantly methylated loci at the 5% FDR level. However, one CpG (cg13**4**)  The top 50 differentially methylated CpGs in whole blood, ordered by q-value, when comparing the high and control burden groupsPTPRN2MEST,MESTIT1HCCA2STOX2GLDNGSTA4UNC80SLAMF8ARXPACS2BTBD17RASA3ZNF555SLC25A34DOK3LOC729609SIX1DHX16ITPR3SSR4FMNL3ARL11KLHL30NICN1TMEM63CANKRD11KREMEN2ABREFCAB5COPS7BNEXN

Paper: PMC8045317
